Paper: PMC2833297
Source: Rummagene, which extracts columns of genes from supplementary tables. Genes are given as human symbols even where the study used another organism, and not in the table's order.

Column: ABI2009-182689.nxml--Gene
Caption: the ten highest scored diseases a maximum of three of them is shown in **Table 3**  Literature research results for ranking according to PPIN properties. The first part shows information for the ten best ranked putative targets using the “greater than” criterion for clustering coefficient values and the second part the same for using the “smaller than” criterion. The last part shows results for the ten worst ranked genesSHC1CRKIRS1CEBPBSOCS1NEDD9NCOA6NRIP1ETS1BTRCYES1carcinomaRPS6KA3RHOQGJA1MAP3K10MAP3K11KPNA1ACVR2ASDC1RGS7SMNDC1PURBGGTL3PRPF4BSSFA2POMT2HCN4GRHL1ABCG1MAT2A
Genes (30): ABCG1, ACVR2A, BTRC, CEBPB, CRK, ETS1, GGT7, GJA1, GRHL1, HCN4, IRS1, ITPRID2, KPNA1, MAP3K10, MAP3K11, MAT2A, NCOA6, NEDD9, NRIP1, POMT2, PRP4K, PURB, RGS7, RHOQ, RPS6KA3, SDC1, SHC1, SMNDC1, SOCS1, YES1
